Paper: PMC7352467
Source: Rummagene, which extracts columns of genes from supplementary tables. Genes are given as human symbols even where the study used another organism, and not in the table's order.

Column: ijms-21-04309.nxml--Target
Caption: Among these, 17 antibodies were labeled to 89Zr and evaluated as PET imaging agents (**Table 1**)  FDA-approved mAbs used for 89Zr-PETPD-L1VEGF-ACD30EGFRCD38Carbonic anhydrase-IXCD20PD-1HER2
Genes (5): CD274, TNFRSF8, EGFR, ERBB2, CD38
